Paper: PMC9853004
Gene lists read by software from the paper's tables and supplementary files (Rummagene). Names were converted to human gene symbols, whatever the organism studied; row order is not kept.

Column: DataSheet_2.csv--Unnamed_1
Caption: was conducted to investigate the relationship between the DEGs and the samples’ OS ( **Table S2**)  Click here for additional data file
Genes (320): GLRA2 COL26A1 NOL4 PGA5 TP63 CALCA ENDOU DEFB4A SPRR2E KRT28 TBX4 LGI3 DRC11L RHOXF2 KRT1 OTOP1 CAPNS2 FAT2 LRRC53 PKP1 TMPRSS11D CALML3 MUC7 PPP4R3C TMPRSS11B RNF225 SMR3B TMPRSS11A CER1 DEFA6 GYS2 TMEM213 ZNF750 FOXN1 SPRR2G CIDEA CNFN AADACL2 IL20RB SPRR1A BPIFB2 TMEM40 EPGN SERPINB2 CAPN14 LHX1 BNC1 PLIN1 KRT5 CSTA RGS13 MYBPH MORC1 APOA4 SLC13A1 ITLN1 ADIPOQ LCE3E USH1G GNG13 ARPP21 PAGE1 KRT4 MYCN IL38 BAAT SERPINB3 SPRR1B GFY MAGEA8 S100A12 GABRA4 LY6D CA10 HTN3 MYH8 PASD1 FTHL17 LCE3D KLK13 LGALS14 CLCA4 PAX7 PAGE5 FLG APOA1 PNMA3 DYNAP TRARG1 NTS ATP12A UCN3 LYPD3 GCG CBLIF PRR27 OBP2A RDH8 CGB8 CYSRT1 CAMK2B DLX1 QRSL1 PAPPA2 SSX5 MAB21L3 ARSF DSC3 PROK1 AADACL4 CCDC172 MUC21 SPRR2D PAGE2 SPINK8 APOB CRH SPRR2B IGDCC3 SLC18A1 OTOP2 SOHLH1 GIMD1 KRT15 PRAC1 RNF222 TF RIT2 CWH43 CIMAP2 PSKH2 KRT33A OPN5 S100A2 KRTDAP SPINK7 CYP4F22 ACER1 STYXL2 NAA11 CHIA COL2A1 IL36G CFHR5 TRIM71 SCGB2A2 SBSN RELN PROKR2 SCNN1B SERPINB11 KRT14 GAGE1 SPRR4 OR8H2 ADGRA1 SLURP1 SBK2 IGFL1 NPTX2 DLK1 NCCRP1 TRIML2 SST XAGE2 MMP20 FOXI1 UTS2R ASCL3 FABP12 KRT6B FAM25A GJB6 S100A9 C1QL2 SDR9C7 CRP PADI1 SYNGR4 LUZP4 RAET1E PGA4 AQP2 AHSG FEZF2 KPRP SERPINB4 PRH2 TGM5 ALB C17orf78 SNX31 INSL6 IL36RN KRT78 LCN1 CTRB1 WIF1 KRT74 LMX1A TAS1R3 OR4K5 GBP6 ADH1A PNLIP WFDC5 ACTL6B LIN28B RGS21 NELL1 PDILT CALHM1 UGT1A7 ZNF560 KRT24 C6orf15 KCNJ18 TGM1 TPH1 CRCT1 OTUD6A BEST2 IL36A SLC7A2 HTN1 LRRTM3 A2ML1 GPR15LG CRISP3 SIGLECL1 BBOX1 IGLL1 CLDN17 TMPRSS11E C22orf42 KRT76 SERPINB13 SERPINA9 KRT9 CCDC154 LCE1B PGA3 SPRR2A RGR SRARP CRNN KRT6A UGT2B11 POU3F2 DSG4 FGF19 ATP4B ACTBL2 CSN2 PRSS27 FETUB RHCG STATH CTXN2 KRT25 OPRPN DGKK SACK1C KRT75 MRGPRX3 SCEL SPINK5 PAGE2B TGM7 SLC7A14 IRX6 TFAP2B APOA2 REG3A PGLYRP3 KRT12 BNIPL TMPRSS11F IRX4 MUCL1 SPINK6 ATP4A SPRR2F ADH7 SPRR3 SLC6A3 OBP2B GPR139 BSND BPIFB6 REG1B SCGB1A1 NPBWR2 CDH9 CA6 MUC22 DMRTB1 FOXE1 MPZ ASCL1 MAL CGA FAM9C VSIG10L LAMA1 S100A8 PRRG3 KRT6C C8A TGM3 CASR CLCA2 IVL CERS3 GABRG1 CGB3 KRT13 DLX2 SERPINB12 TEX19
